Paper: PMC9133413
Source: Rummagene, which extracts columns of genes from supplementary tables. Genes are given as human symbols even where the study used another organism, and not in the table's order.

Column: fonc-12-897503.nxml--NCBI_ID
Caption: causal genes from 721 candidate susceptible genes. We listed the top 20 genes in **Table 2**  Top 20 predicted OC causal genesF2PRKAR2BSMAD1ACTA1GHRIGFBP6NPPBCITED2MIR181A2MIR32
Genes (9): NRIP1 CTF1 KNG1 F13A1 GH1 BMPR1A IKZF3 AGTR2 RASA1

Column: fonc-12-897503.nxml--NCBI_ID_1
Caption: causal genes from 721 candidate susceptible genes. We listed the top 20 genes in **Table 2**  Top 20 predicted OC causal genesF2PRKAR2BSMAD1ACTA1GHRIGFBP6NPPBCITED2MIR181A2MIR32
Genes (8): SMAD1 F2 IGFBP6 PRKAR2B NPPB CITED2 GHR ACTA1
